Source: Rummagene, which extracts columns of genes from supplementary tables. Genes are given as human symbols even where the study used another organism, and not in the table's order.

Genes (5): CCL2, CXCL2, IL18, IL6, TNF
Column: IID3-13-e70133-s001.docx-1-Gene_name

Paper: PMC11760985
